Paper: PMC12597824 (part 2 of 3)
Source: Rummagene, which extracts columns of genes from supplementary tables. Genes are given as human symbols even where the study used another organism, and not in the table's order.

Column: 41588_2025_2346_MOESM4_ESM.xlsx-SupplementalTable1-Unnamed_1
Genes (2079): A4GALT, AAK1, AARD, AARS1, ABCA1, ABCA2, ABCA7, ABCB11, ABCB9, ABCC6, ABCD1, ABCD2, ABHD11, ABHD16A, ABHD17A, ABR, ABT1, ABTB1, ACAA2, ACACA, ACAD10, ACADVL, ACAP3, ACBD4, ACD, ACHE, ACO2, ACOT2, ACOT8, ACP5, ACSM2B, ACTA2, ACTL9, ACTN3, ACTN4, ACTR1B, ACTR3C, ACTRT2, ACY3, ADAM30, ADAMTS10, ADAMTS16, ADAMTSL4, ADAMTSL5, ADAT2, ADD2, ADGB, ADGRB2, ADGRE1, ADGRG6, ADGRG7, ADRM1, ADSS2, AFG1L, AGAP4, AGAP5, AGAP6, AGAP9, AGPAT2, AGPAT4, AGPAT5, AIF1, AIG1, AJUBA, AKAP10, AKAP11, AKAP17A, AKAP5, AKIP1, AKNAD1, AKT3, ALAS1, ALDH2, ALKBH4, ALPG, ALPI, ALPK3, ALPP, AMER1, AMER2, AMER3, AMIGO1, AMN1, AMPD2, ANAPC1, ANAPC15, ANAPC2, ANAPC5, ANGEL1, ANKRD23, ANKRD30BL, ANKRD34A, ANKRD35, ANKRD39, ANKRD65, ANKS4B, ANLN, ANO1, ANP32E, ANXA4, ANXA9, AP5B1, APBA2, APH1A, APLF, APLNR, APOE, APOM, APP, ARF1, ARFGAP3, ARFRP1, ARHGAP25, ARHGEF10, ARHGEF35, ARHGEF5, ARHGEF9, ARL13B, ARL14EPL, ARL6IP4, ARMC1, ARMC10, ARMC12, ARMC2, ARMC5, ARNT, ARPC3, ARRDC1, ARSB, ARSD, ARSF, ARSH, ARSL, ASB12, ASB17, ASL, ASPM, ASPNAT, ASS1, ASTL, ASTN2, ASXL1, ATAD3C, ATF6, ATOSB, ATP10A, ATP11A, ATP12A, ATP13A1, ATP13A2, ATP2A1, ATP5MC1, B3GALT6, B4GALT7, B4GAT1, B9D1, BAHCC1, BAHD1, BANF1, BAP1, BAZ1B, BBS1, BBS5, BCAP31, BCL2L1, BCL7B, BDH1, BDP1, BEND6, BEST2, BET1L, BEX5, BFAR, BFSP2, BHLHA9, BICD1, BICRA, BIK, BIRC7, BLTP3A, BMP10, BRAP, BRD9, BRK1, BRMS1, BRPF3, BSPH1, BST1, BTN1A1, BTNL3, BTNL9, BUB1, BUD23, C13orf46, C18orf32, C1D, C1QTNF12, C1QTNF9, C2, C22orf39, C8G, CA14, CA4, CACNA1B, CALB2, CALML5, CALML6, CALY, CAMK1, CAMKK2, CAPN12, CAPRIN2, CARD10, CARD14, CARMIL2, CARNS1, CARTPT, CASKIN2, CASP1, CASP5, CASS4, CASTOR2, CBR1, CCDC116, CCDC125, CCDC127, CCDC144A, CCDC17, CCDC183, CCDC40, CCDC50, CCDC62, CCDC63, CCDC77, CCKBR, CCL11, CCL2, CCL7, CCM2L, CCN5, CCNB1, CCND1, CCNG1, CCNL2, CCR5, CCR6, CCRL2, CCS, CCT6A, CCT8L2, CD177, CD19, CD1B, CD1E, CD276, CD2BP2, CD38, CD79A, CD83, CD99, CDC14C, CDC16, CDC34, CDC45, CDH2, CDH3, CDK16, CDK20, CDK7, CDKL4, CDKN1A, CDR2, CDX2, CEACAM6, CEBPD, CEL, CELA3B, CELF3, CELSR2, CENPH, CENPL, CENPM, CENPT, CEP131, CEP170, CEP43, CEP57L1, CEP85, CERS2, CERS6, CES1, CES3, CFAP126, CFAP20, CFAP210, CFAP410, CFAP45, CFAP53, CFAP74, CFB, CFL1, CFL2, CGN, CGRRF1, CHAC2, CHAMP1, CHCHD2, CHKA, CHMP1A, CHMP3, CHMP6, CHORDC1, CHRAC1, CHRFAM7A, CHRNA4, CHRNA7, CHST14, CIAO1, CIART, CIMIP2A, CINP, CLCC1, CLCF1, CLCNKA, CLDN23, CLDN4, CLDN5, CLEC4G, CLIC3, CLIP2, CLK3, CLN3, CLN6, CLN8, CLPB, CLTCL1, CNGA4, CNGB3, CNIH1, CNIH2, CNNM3, CNNM4, CNOT12, CNOT3, CNRIP1, CNTN4, CNTNAP2, COG4, COL16A1, COL1A1, COL9A3, COPS8, CORT, COX20, COX4I2, COX7A1, COX7B, CPAP, CPLANE2, CPLX3, CPNE1, CPNE3, CPNE5, CPT1A, CRACDL, CRCP, CRHR1, CRLF2, CROCC, CRX, CRYM, CSF1, CSK, CSMD1, CST6, CSTF1, CT47B1, CT55, CTAG2, CTAGE4, CTAGE6, CTAGE8, CTAGE9, CTCF, CTDSPL, CTH, CTLA4, CTRL, CTSF, CTSK, CTSS, CTSW, CTTN, CTXND2, CUEDC2, CUX2, CXCR3, CXXC1, CXorf51B, CXorf65, CYB561D1, CYB5R3, CYFIP1, CYP21A2, CYP2C9, CYP2F1, CYP46A1, CYP4A11, CYP4F12, CYSRT1, CYTL1, DAP3, DARS2, DBNDD1, DCAF16, DCC, DCTD, DCTPP1, DCUN1D4, DDI2, DDIT4L, DDX11, DDX39B, DDX41, DDX51, DDX53, DECR2, DEF6, DEF8, DEFA3, DEFA4, DEFA5, DEFA6, DEFB1, DEFB115, DEFB116, DEFB118, DEFB119, DEFB121, DEFB123, DEFB124, DEFB126, DEFB132, DENND2B, DESI2, DFFA, DGCR2, DGKH, DHCR7, DHFR2, DHH, DHODH, DHRS11, DHRS2, DHRS7B, DHRS9, DHTKD1, DHX36, DHX40, DIAPH1, DIPK1B, DIXDC1, DMBT1, DMGDH, DNAAF10, DNAAF3, DNAH1, DNAH6, DNAJA2, DNAJB8, DNAJC15, DNM1L, DNMT3B, DOCK8, DOK3, DPEP3, DPF1, DPF2, DPH7, DPP3, DPP7, DPY19L2, DPYSL4, DRAP1, DRC4, DST, DTX2, DUS2, DUSP12, DUSP15, DUSP2, DUSP22, DUSP9, DUX4, DXO, DYDC1, DYM, DYNC2I1, DYRK4, E2F4, EAPP, EBAG9, ECEL1, ECM1, EDC3, EDC4, EDEM2, EDF1, EEF1A2, EEF2K, EEFSEC, EEIG2, EFCAB8, EFEMP2, EFNA2, EGFL7, EHBP1L1, EHD2, EHHADH, EHMT1, EHMT2, EID3, EIF1AD, EIF2AK3, EIF3A, EIF3H, EIF3K, ELAC1, ELAPOR1, ELK1, ELMO3, ELN, ELOA2, ELOB, ELSPBP1, EMB, EMID1, EML2, ENDOV, ENKD1, ENPP7, ENSA, ENTPD8, EPHA8, EPHB3, EPM2A, EPN1, EPN2, EPPIN, EPS8L3, ERCC2, ERF, ERI1, ERLEC1, ERLN, ERP29, ERV3-1, ESRP2, ESS2, ESYT2, ETFBKMT, ETV2, ETV3L, ETV7, EWSR1, EXD3, EXOC3L1, EYA3, F10, F13B, F3, F7, F8A1, FAAP20, FABP12, FABP3, FADD, FAM107A, FAM110C, FAM133A, FAM178B, FAM185A, FAM193B, FAM216B, FAM219B, FAM236B, FAM236D, FAM240C, FAM246A, FAM3A, FAM50A, FAM89B, FAM9A, FAN1, FANCA, FANCE, FASTKD1, FBLN2, FBN3, FBRS, FBXL13, FBXL15, FBXO22, FBXO30, FBXO31, FBXO4, FBXO42, FBXO48, FBXW10, FBXW10B, FBXW5, FCER1A, FCGBP, FCHSD1, FCSK, FEM1B, FER1L5, FFAR3, FGD1, FGD4, FGF19, FGF21, FGF3, FGF4, FGFBP1, FGFBP2, FHIP1B, FIBP, FITM2, FKBP6, FKBP9, FLII, FMC1, FOLH1, FOSB, FOSL1, FOXD3, FOXF1, FOXI3, FOXL1, FOXL3, FOXM1, FOXO4, FPGT, FSCB, FTCD, FUCA2, FUOM, FUT1, FUT7, FUZ, FZD2, G6PC2, G6PD, GAA, GAB4, GABBR1, GABPB2, GABRA5, GABRB3, GABRD, GABRG3, GADD45B, GAL, GAL3ST3, GALE, GALNT13, GAS2L1, GATA2, GATA4, GCNA, GCNT7, GCSH, GDAP1L1, GDF10, GDF2, GDF9, GDPD3, GET4, GFOD2, GFPT1, GGN, GGNBP2, GGT1, GGT5, GINS1, GJB1, GJC2, GK, GLT6D1, GLT8D1, GMCL1, GMFB, GMIP, GNAI3, GNAL, GNAT2, GNG13, GOLPH3L, GP9, GPAT2, GPATCH2L, GPER1, GPM6B, GPR12, GPR148, GPR42, GPR61, GPR65, GPRC5B, GPRIN2, GPSM2, GPT2, GREM1, GRIN1, GRK2, GRM1, GSC2, GSPT2, GSTA3, GSTA5, GSTM1, GSTM2, GSTM3, GSTM4, GSTM5, GSTP1, GSTT4, GSX1, GUK1, GUSB, GYG2, GYPA, GYPB, GYPE, GZMM, H2AC11, H2AC19, H2AC20, H2AC21, H2BC18, H2BC21, H2BW2, H3-7, H3C13, H3C14, H4C14, H4C15, HAO2, HAUS4, HBQ1, HBZ, HCAR2, HCK, HCRTR1, HDAC3, HDGFL1, HDHD2, HECTD4, HENMT1, HERC2, HERPUD2, HES5, HFE, HHATL, HHIPL1, HIC1, HIC2, HILPDA, HIP1R, HIRA, HIVEP2, HJV, HLA-A, HLA-B, HLA-C, HLA-DRA, HLA-E, HLA-F, HLA-G, HM13, HMGA1, HMGCS2, HMGN4, HMMR, HNF1A, HNF4A, HOXA4, HRAS, HRNR, HSBP1L1, HSD11B2, HSPA2, HSPA6, HTR6, HUWE1, HYDIN, HYPK, IBA57, ICE1, ID1, IDH3G, IDI1, IDI2, IER3IP1, IFITM1, IFITM2, IFITM3, IFITM5, IFNL2, IFNL3, IFT43, IGLL5, IGSF6, IL18BP, IL27, IL2RG, IL9R, ILF2, ILRUN, IMMT, IMP4, IMPDH1, INPP5A, INPPL1, INSYN1, INTS1, INTS14, IPO8, IRF8, ITGA10, ITGAD, ITGAL, ITGAX, ITGB1BP2, ITIH1, ITIH3, ITIH4, ITIH6, ITPRIPL1, IZUMO1, IZUMO2, JAKMIP3, JMY, JOSD2, JUP, KANSL1, KANSL3, KAT14, KAT5, KBTBD12, KCNF1, KCNIP3, KCNJ12, KCNJ18, KCNK15, KCNK6, KCNK7, KCNK9, KCNMB3, KCNQ3, KCNT1, KCTD19, KCTD20, KCTD5, KCTD7, KDM3A, KDM5A, KGD4, KHDRBS1, KIAA1586, KIF21A, KIF27, KIF3B, KIF5B, KIR3DL1, KLC2, KLF13, KLHDC7A, KLHL20, KLHL40, KLHL41, KLK6, KLK7, KLRC2, KPTN, KRABD5, KRT18, KRT34, KRTAP5-11, L1CAM, LAGE3, LAIR1, LAMB2, LAMTOR1, LAPTM5, LARP4B, LAS1L, LCAT, LCN10, LCN12, LCN15, LCN6, LCN8, LCN9, LCNL1, LEAP2, LENG1, LHFPL1, LHFPL4, LHFPL5, LHFPL7, LIG1, LIME1, LIMK1, LINGO4, LIPG, LIPH, LIPT1, LIX1L, LLGL2, LMBR1L, LMNB2, LMNTD2, LMTK1, LNX2, LOC102724197, LOC102724971, LONRF1, LOXL1, LPA, LPAR2, LPCAT2, LRBA, LRFN4, LRP10, LRP2, LRP5, LRRC23, LRRC26, LRRC27, LRRC36, LRRC40, LRRC56, LRRC66, LRRC7, LRRC75B, LRRFIP2, LRRIQ3, LRTOMT, LRWD1, LSM2, LSM8, LSS, LST1, LTA, LTO1, LTV1, LY6L, LYG1, LYPLA2, LYRM9, LYSMD1, MAFK, MAGEA1, MAGEA11, MAGEA12, MAGEA3, MAGEA6, MAGEA8, MAGEC1, MAGEC3, MAGED2, MAGEH1, MAGT1, MAMDC4, MAN1B1, MAN2C1, MAP2K3, MAP4K1, MAPK1, MAPK13, MAPK14, MAPK3, MAPK4, MAPK7, MAPRE1, MAPT, MARVELD2, MATCAP2, MATN1, MBD1, MBOAT7, MC1R, MCAT, MCCC2, MCCD1, MCF2L, MCL1, MCM2, MCM4, MCRIP2, ME2, MED12, MED30, MEFV, MEIS3, METRNL, METTL26, METTL27, METTL2B, METTL9, MFAP4, MFHAS1, MFSD11, MGAM, MGLL, MICB, MIEF2, MIER2, MINDY1, MITD1, MKRN3, MLLT11, MLXIPL, MMEL1, MMGT1, MMP14, MMP2, MMP23B, MMP9, MOG, MOK, MORN1, MORN3, MOSMO, MPC1, MPG, MPHOSPH9, MPI, MPIG6B, MPPED1, MRM1, MRM3, MRO, MRPL11, MRPL20, MRPL21, MRPL30, MRPL35, MRPL40, MRPL51, MRPL52, MRPL55, MRPL9, MRPS21, MRPS31, MSL1, MSN, MST1, MSTO1, MSX1, MT1F, MT1G, MT1M, MT1X, MT4, MTA1, MTFR1, MTHFD1, MTHFSD, MTIF3, MTLN, MUC12, MUC20, MUC3A, MUS81, MUSTN1, MXD1, MXRA5, MYBPHL, MYC, MYEOV, MYL11, MYL2, MYO15B, MYO19, MYO5B, MYO7B, MZF1, MZT2A, NAA25, NAALAD2, NADSYN1, NAGA, NAIP, NAPA, NAPEPLD, NATD1, NCAPG2, NCAPH, NCF1, NCR3, NDN, NDOR1, NDRG1, NDUFA3, NDUFA6, NDUFAF8, NDUFS8, NDUFV1, NEB, NECAP2, NEGR1, NEK4, NELFB, NELFE, NETO2, NEU1, NEURL3, NFAM1, NFAT5, NFATC2IP, NFATC3, NFILZ, NFKB2, NFKBIL1, NFU1, NGF, NICOL1, NINL, NISCH, NKD2, NKTR, NKX2-8, NLE1, NLGN1, NLGN3, NLK, NLRP6, NMB, NME8, NMI, NOB1, NOBOX, NOC3L, NOL4L, NONO, NOP14, NOP53, NOSTRIN, NOXA1, NPAP1, NPAS4, NPDC1, NPEPPS, NPFF, NPHP1, NPR1, NPTN, NPTX1, NQO1, NR2E1, NRG4, NRGN, NRIP3, NRN1L, NRSN2, NRXN1, NRXN3, NSF, NSMF, NSUN3, NSUN5, NT5DC2, NTAN1, NUDCD2, NUMA1, NUP58, NUPR1, NUPR2, NUTF2, NXNL2, OASL, OAZ3, OBSCN, OCA2, OCLN, OCM2, ODAPH, ODF2L, OFD1, OGFOD2, OGT, OLFML2B, OPN1LW, OPTN, OR6B1, ORC6, OSCAR, OTOA, OVOL1, P3H4, PABPC3, PACRG, PAGE2, PANK4, PARD6A, PARN, PARP8, PARVB, PARVG, PAXX, PBRM1, PC, PCCA, PCCB, PCED1A, PCID2, PCMTD2, PCNA, PCNX3, PCSK4, PCSK9, PCYOX1, PDCD1, PDCD6, PDE10A, PDE4DIP, PDE7A, PDF, PDLIM7, PDPK1, PDPR, PDRG1, PDX1, PDXDC1, PEDS1, PEF1, PELI3, PET117, PEX10, PEX11B, PEX26, PEX3, PGA3, PGA4, PGA5, PGD, PGGHG, PGLYRP1, PGM5, PHACTR2, PHF7, PHGDH, PHKG1, PHKG2, PHOSPHO2, PHOX2A, PHPT1, PI16, PI4KB, PIAS2, PIAS3, PICK1, PIGW, PIM3, PIMREG, PIP5K1A, PITHD1, PIWIL3, PKD1, PKP2, PKP3, PLA2G15, PLA2G4C, PLCD3, PLCH2, PLCL2, PLCXD1, PLEK, PLEKHG4, PLEKHM1, PLEKHO1, PLIN4, PLIN5, PLK5, PLXNA1, PLXNA3, PLXNB3, PML, PMP22, PNCK, PNO1, PNPLA1, PNPLA3, PNPLA5, PNPLA7, PNPT1, POC1A, PODXL2, POFUT1, POGZ, POLD4, POLDIP3, POMC, POMZP3, POU4F1, PPARD, PPDPF, PPFIA1, PPIG, PPIP5K1, PPM1F, PPM1M, PPP1CA, PPP1R14A, PPP1R36, PPP1R3B, PPP2R2D, PPP3R1, PPP6R3, PRAG1, PRAP1, PRDM7, PRDX3, PRG2, PRG3, PRH2, PRIM2, PRKCZ, PRKDC, PRKN, PRKX, PRMT2IP, PRMT5, PRMT7, PRODH, PROKR1, PROS1, PROZ, PRPF3, PRPF31, PRPF38B, PRPF4, PRPSAP2, PRR14, PRR23E, PRR33, PRRC2A, PRRT4, PRSS27, PRUNE1, PRXL2B, PSAPL1, PSD, PSMA5, PSMB10, PSMB4, PSMD13, PSMD2, PSMD4, PSMD7, PSMD8, PSMG3, PSPH, PSRC1, PTCD3, PTCHD1, PTGDS, PTGER3, PTK2, PTK6, PTP4A2, PTPN11, PTPN12, PTPN18, PTPN20, PTPRCAP, PUDP, PUSL1, PVALEF, PWWP4, PXT1, QARS1, QKI, QPRT, QTGAL, RAB11B, RAB12, RAB1B, RAB23, RAB32, RAB40B, RAB44, RABEP2, RABGEF1, RABL6, RAD17, RAD21, RAD51AP1, RAD9A, RAET1L, RANBP10, RASGRP4, RASL10A, RASL11A, RASSF7, RBCK1, RBFOX3, RBM19, RBM23, RBM28, RBM42, RBM43, RBM8A, RBMS1, RCC1L, RCE1, RCN1, RDH16, RECQL5, REEP1, REEP6, REG4, RELA, RELL2, REM1, REM2, RER1, RESF1, REXO4, RFC2, RFLNB, RFT1, RFTN1, RFX5, RGCC, RHBDD3, RHBDF1, RHCE, RHD, RHNO1, RHOD, RHOF, RHOU, RIF1, RIIAD1, RILPL2, RIMOC1, RIN1, RIPOR1, RMDN1, RNASE2, RNASE3, RNASEH2C, RNASET2, RNF112, RNF121, RNF17, RNF187, RNF19B, RNF208, RNF212, RNF213, RNF223, RNF224, RNF227, RNF34, RNPC3, ROCK1, ROGDI, RORC, RPEL1, RPIA, RPL10A, RPL21, RPL27A, RPL35A, RPL6, RPLP0, RPRD2, RPS10, RPS12, RPS17, RPS3A, RPS9, RPTN, RPTOR, RRAGB, RRN3, RRP7A, RSBN1L, RTEL1, RTF2, RTP5, RUSF1, RUVBL1, RXRA, RYR1, S100A10, S100A11, SAA2, SAGE1, SAMD10, SAMM50, SAP30BP, SARDH, SARS1, SART1, SBDS, SBK1, SCAMP2, SCAMP5, SCART1, SCCPDH, SCG5, SCNM1, SCYL1, SDCCAG8, SDF2L1, SDF4, SDHA, SDR42E2, SEC11A, SEC14L1, SEC22B, SEC22C, SEC61A1, SEH1L, SEL1L3, SELENBP1, SELENOW, SEMA3G, SEMA4A, SEMA4C, SEMA6C, SEMA7A, SENP5, SEPTIN1, SERF2, SERHL2, SERTAD1, SESN1, SETD4, SETDB1, SFMBT1, SFT2D1, SFXN4, SGCA, SGCB, SGCG, SGF29, SGMS1, SGSH, SH2D2A, SH3BGRL3, SHC2, SHCBP1, SHMT1, SHOX, SHPRH, SIGIRR, SIGLEC14, SINHCAF, SIRT3, SKA1, SLC10A3, SLC12A4, SLC16A8, SLC27A5, SLC28A1, SLC29A2, SLC35E2B, SLC38A10, SLC43A3, SLC44A4, SLC45A4, SLC51A, SLC52A3, SLC8A2, SMAD4, SMAD7, SMCR8, SMDT1, SMG1, SMIM20, SMIM29, SMIM38, SMIM5, SMPD3, SMPD4, SMPDL3B, SNAI1, SNAPIN, SNCA, SNRNP200, SNRNP27, SNRNP40, SNRPC, SNRPG, SNRPN, SNURF, SNX12, SNX15, SNX27, SNX3, SNX32, SOHLH1, SORD, SORT1, SOS2, SOX7, SPAG4, SPANXB1, SPANXC, SPANXD, SPANXN5, SPATA13, SPATA18, SPATA21, SPATA33, SPC25, SPCS1, SPDEF, SPDYE11, SPDYE13, SPDYE14, SPDYE15, SPDYE16, SPDYE17, SPDYE2, SPDYE21, SPDYE5, SPDYE6, SPDYE8, SPDYE9, SPECC1, SPIB, SPIDR, SPMAP2, SPMIP9, SPOCD1, SPPL2C, SPRED3, SPRN, SPRR2D, SPTBN2, SRCAP, SRMS, SRPK1, SRPK3, SRRM2, SRRT, SRSF11, SRSF3, SS18L2, SSH3, SSNA1, SSR4, SSRP1, SSX1, SSX3, SSX7, ST3GAL2, STAB1, STEAP1B, STEAP2, STH, STING1, STK32C, STK33, STK38, STK39, STKLD1, STPG3, STRC, STX11, STX19, STX1A, STXBP3, STYXL1, SUCLG1, SULT2A1, SULT4A1, SUMF2, SURF1, SURF2, SURF4, SV2A, SYCE1, SYDE1, SYNGR2, SYPL2, SYT10, SYT12, SYT15, SZRD1, TACSTD2, TAF1, TAF13, TAF9, TARBP2, TARM1, TARS2, TAS2R13, TBC1D16, TBC1D20, TBC1D21, TBC1D26, TBC1D28, TBC1D31, TBC1D5, TBC1D8B, TBCD, TBL2, TBX1, TBX10, TBX15, TBXT, TCF20, TCFL5, TCIRG1, TDRD1, TDRKH, TEAD3, TEAD4, TEDC1, TEPSIN, TESMIN, TEX13A, TEX22, TEX28, TEX38, TEX50, TFPT, TGFA, TGFB1I1, TGFB3, THEM4, THEM5, THNSL2, THOC3, THY1, TIA1, TIGD3, TIGD7, TIMCC, TIMM13, TIMM22, TINAGL1, TIPE2, TJP1, TKTL1, TLR9, TM9SF4, TMC4, TMC8, TMED9, TMEM100, TMEM106B, TMEM108, TMEM11, TMEM116, TMEM121, TMEM127, TMEM129, TMEM131, TMEM134, TMEM141, TMEM150B, TMEM151A, TMEM158, TMEM167B, TMEM168, TMEM18, TMEM184A, TMEM185A, TMEM210, TMEM230, TMEM240, TMEM248, TMEM252, TMEM265, TMEM270, TMEM41A, TMEM52, TMEM54, TMEM60, TMEM94, TMEM9B, TMOD4, TMPRSS9, TNF, TNFAIP6, TNFRSF14, TNFRSF18, TNFRSF4, TNFRSF6B, TNFSF11, TNKS, TNNC1, TNNI3, TNXB, TOR4A, TPCN2, TPGS1, TPI1, TPPP3, TPRA1, TPRN, TPRX1, TPSAB1, TPSB2, TPTE, TPX2, TRABD2A, TRAF2, TRAFD1, TRARG1, TRIB3, TRIM11, TRIM16, TRIM17, TRIM25, TRIM28, TRIM43B, TRIM48, TRIM50, TRIM51G, TRIM66, TRIM73, TRIM74, TRIM77, TRIML1, TRIML2, TRMT9B, TRNAU1AP, TRPM1, TRPS1, TSEN54, TSGA10IP, TSHB, TSLIG3C, TSNAXIP1, TSPAN11, TSPAN2, TSPAN3, TSPO, TSR2, TSSK2, TTC1, TTC34, TTLL1, TTLL12, TTLL9, TTYH1, TUBA8, TUBAL3, TUBB3, TUBB4B, TUBB8B, TUBGCP3, TUFM, TUFT1, TULP1, TULP3, TWF2, TXNIP, TYMS, TZMP1, U2AF2, UAP1L1, UBA1, UBE2M, UBE2V1, UBE3A, UBL4A, UBL7, UBR4, UBXN11, UBXN7, UCN2, UCN3, UFD1, UGT2B10, UGT2B15, UGT2B17, UGT2B28, ULK2, ULK3, UNC45B, UNC93B1, UNCX, UPF3A, UQCC5, UQCRC2, UQCRQ, URAD, USF1, USP12, USP14, USP19, USP2, USP22, USP34, USP51, UTP23, UTRN, VAMP1, VAMP7, VASH1, VAV2, VCPKMT, VGLL3, VIPR2, VMA22, VPS16, VPS35, VPS45, VPS4A, VPS53, VPS72, VSIG4, VSTM1, VSX2, VWA1, VWA3A, VWA8, VWCE, VWDE, VWF, WARS2, WBP2NL, WDR1, WDR11, WDR37, WDR73, WDR82, WDR87, WFIKKN1, WHR1, XAGE3, XAGE5, XPO1, XPO6, XYLT1, YARS2, YDJC, YPEL1, YTHDF1, YWHAE, YY1AP1, ZAP70, ZBED1, ZBED11, ZBTB1, ZBTB12, ZBTB18, ZBTB25, ZBTB45, ZBTB47, ZC2HC1B, ZC3H11B, ZC3H12B, ZC4H2, ZCCHC17, ZCCHC18, ZDHHC1, ZDHHC24, ZFAND2A, ZFP14, ZFP30, ZFP57, ZFP82, ZFP90, ZFTRAF1, ZGPAT, ZIM3, ZMAT1, ZMYM3, ZMYND19, ZNF101, ZNF107, ZNF117, ZNF138, ZNF14, ZNF146, ZNF182, ZNF200, ZNF217, ZNF254, ZNF260, ZNF263, ZNF273, ZNF281, ZNF324, ZNF333, ZNF33B, ZNF345, ZNF382, ZNF383, ZNF420, ZNF446, ZNF449, ZNF451, ZNF461, ZNF468, ZNF479, ZNF48, ZNF496, ZNF511, ZNF527, ZNF529, ZNF540, ZNF541, ZNF558, ZNF565, ZNF566, ZNF567, ZNF568, ZNF569, ZNF570, ZNF571, ZNF573, ZNF592, ZNF595, ZNF596, ZNF607, ZNF627, ZNF658, ZNF664, ZNF669, ZNF675, ZNF679, ZNF680, ZNF681, ZNF687, ZNF688, ZNF689, ZNF697, ZNF716, ZNF724, ZNF726, ZNF728, ZNF730, ZNF735, ZNF736, ZNF737, ZNF747, ZNF750, ZNF75D, ZNF76, ZNF761, ZNF764, ZNF765, ZNF768, ZNF771, ZNF785, ZNF790, ZNF793, ZNF799, ZNF804A, ZNF813, ZNF829, ZNF835, ZNF839, ZNF843, ZNF850, ZNF875, ZNF91, ZNF92, ZNHIT3, ZNRD2, ZP2, ZP3, ZRANB2, ZSCAN2, ZSWIM9

Column: 41588_2025_2346_MOESM4_ESM.xlsx-SupplementaryTable2-Unnamed_1
Genes (19): APOB, BAIAP2, C11orf42, CASP1, CFC1, ENTPD8, GK, H2AC11, H3C14, NPFF, POLD4, PRSS27, SBK1, SHPRH, TBC1D26, TBC1D28, TMEM121, UCN2, YIF1A

Column: 41588_2025_2346_MOESM4_ESM.xlsx-SupplementaryTable5-Unnamed_1; 41588_2025_2346_MOESM4_ESM.xlsx-SupplementaryTable6-Supplemental_Table_6_Full_benchmark_table_on_HLA_and_KIR_from_39_HPRC_samples
Genes (36): HFE, HLA-A, HLA-B, HLA-C, HLA-DMA, HLA-DMB, HLA-DOA, HLA-DOB, HLA-DPA1, HLA-DPB1, HLA-DQA1, HLA-DQA2, HLA-DQB1, HLA-DQB2, HLA-DRA, HLA-DRB1, HLA-DRB3, HLA-DRB4, HLA-DRB5, HLA-E, HLA-F, HLA-G, KIR2DL1, KIR2DL2, KIR2DL3, KIR2DL4, KIR2DL5A, KIR2DL5B, KIR2DS1, KIR2DS2, KIR2DS3, KIR2DS4, KIR2DS5, KIR3DL1, KIR3DL2, KIR3DL3

Column: 41588_2025_2346_MOESM4_ESM.xlsx-SupplementaryTable8-Unnamed_1
Genes (256): ABCA7, ABCD2, ABR, ACAD10, ADGB, ADGRG7, AKT3, AMY1A, AMY1C, ANKRD18B, ANO1, ANTXRL, ANXA8, ANXA8L1, ARHGAP11A, ARL17A, ARSB, ASAH2, BAIAP2L2, BET1L, BOLA1, BTNL3, C13orf46, C2CD4C, CALY, CASTOR2, CCDC144A, CCL3L1, CCL4L2, CCZ1, CCZ1B, CDRT15L2, CEACAM6, CEP131, CFB, CFC1, CFHR4, CHRNA7, CLEC18A, CLEC18B, CLEC18C, CNTNAP3B, CSH1, CTAGE15, CTAGE6, CTAGE8, CYP21A2, CYP2A6, CYP4F12, DAP3, DEFA1, DEFA1B, DEFA3, DEFB103A, DEFB103B, DEFB104A, DEFB104B, DEFB107B, DEFB4B, DHCR7, DHTKD1, DUSP22, EIF3C, EIF3CL, EIF5AL1, ERVV-2, FAM193B, FAM86B2, FAM90A1, FBXO22, FCGR2C, FCGR3A, FCGR3B, FOLR1, FOXD4, FOXD4L3, FOXD4L4, FOXD4L5, FRG2B, GDF9, GOLGA6L1, GOLGA6L22, GOLGA6L6, GOLGA6L9, GOLGA8A, GOLGA8F, GOLGA8G, GOLGA8J, GOLGA8M, GOLGA8O, GOLGA8Q, GOLGA8R, GOLGA8T, GPRIN2, GRIN1, GRM1, GSTT2, GSTT4, GTF2H2C, GTF2IRD2B, GYPA, GYPB, H3Y2, HIC2, HLA-A, HLA-DRA, HMMR, HNRNPCL4, KANSL1, KIAA1586, KIF1A, LGALS9B, LGALS9C, LHFPL5, LILRB2, LILRB3, LIMS4, LMTK1, LOC102724197, LRRC37A2, MRGPRX1, MTHFD1, MYLK3, NAIP, NBPF1, NBPF10, NBPF14, NCF1, NOMO2, NOTCH2, NOTCH2NLA, NOTCH2NLB, NPIPA2, NPIPA7, NPIPB11, NPIPB12, NPIPB13, NPIPB15, NPIPB6, NPIPB9, NPY4R, NPY4R2, NRXN1, NUDT4B, OR1D5, OR4N2, PCMTD2, PDE4DIP, PDPR, PDXDC1, PLGLB1, PLGLB2, PLK5, PNPT1, POLR2J2, POLR2J3, POTEB, POTEB2, POTEB3, POTEG, POTEH, POTEI, POTEJ, POTEM, PPIAL4D, PPIAL4E, PRAG1, PRAMEF13, PRB1, PRR23D1, PRR23D2, PSG2, PSG9, QTGAL, RASA4, RASA4B, RCN1, REDIC1, RGPD6, RHBDF1, RHCE, RIMBP3B, RIMBP3C, RNF121, RPTOR, RSPH10B, RSPH10B2, RUMY2, RUMY3, SCART1, SERHL2, SGMS1, SHANK2, SIGLEC5, SLC2A14, SLC2A3, SLX1A, SMN1, SMN2, SNX15, SPAG11A, SPAG11B, SPATA13, SPATA31A1, SPATA31A3, SPATA31A6, SPATA31A7, SPDYE10, SPDYE17, SPDYE18, SPDYE2, SPDYE2B, SPDYE6, SPDYE9, SRGAP2B, STRC, SULT1A4, SYCE1, SYT15, TBC1D20, TBC1D26, TBC1D3, TBC1D3B, TBC1D3C, TBC1D3D, TBC1D3G, TBC1D3H, TBC1D3I, TBC1D3K, TBC1D3L, THOC3, TMEM191B, TP53TG3, TP53TG3C, TP53TG3D, TPTE, TRIB3, TRIM49, TRIM64B, TRNAU1AP, TSHB, TUBB8, UGT2B28, UPK3BL1, UPK3BL2, VPS53, WASHC1, WDR1, ZDHHC11, ZNF451, ZNF511-PRAP1, ZNF705B, ZNF705G, ZNF737, ZNF799, ZNG1E

Column: 41588_2025_2346_MOESM4_ESM.xlsx-SupplementaryTable9-Supplemental_Table_9_Lists_of_genes_with_indistinguishable_transcripts_merged_for_eQTL_analysis
Genes (42): AMY1A, BPY2, CENPVL1, CSAG2, CTAG1A, DAZ1, FAM156A, GAGE12C, GAGE12F, H2AB1, HSFX1, HSFX3, HSFY1, LIMS3, MAGEA2, MAGEA9, MAGED4, MBD3L4, NUTM2A, NXF2, OPN1MW, OR2T3, OR4F16, OR4F21, PPIAL4E, PRAMEF5, PRR20A, RBMY1A1, RGPD5, RIMBP3, SERF1A, SMN1, SPACA5, SPATA31A3, SPDYE2, SSU72L2, SSX2, SULT1A3, TAF11L10, TP53TG3, USP17L1, USP17L11

Column: 41588_2025_2346_MOESM4_ESM.xlsx-SupplementaryTable9-Unnamed_1
Genes (42): AMY1B, BPY2B, CENPVL2, CSAG3, CTAG1B, DAZ2, FAM156B, GAGE12D, GAGE12G, H2AB2, HSFX2, HSFX4, HSFY2, LIMS4, MAGEA2B, MAGEA9B, MAGED4B, MBD3L5, NUTM2D, NXF2B, OPN1MW3, OR2T34, OR4F29, OR4F3, PPIAL4F, PRAMEF6, PRR20B, RBMY1B, RGPD6, RIMBP3B, SERF1B, SMN2, SPACA5B, SPATA31A5, SPDYE2B, SSU72L5, SSX2B, SULT1A4, TAF11L3, TP53TG3B, USP17L12, USP17L3

Column: 41588_2025_2346_MOESM4_ESM.xlsx-SupplementaryTable9-Unnamed_2
Genes (11): AMY1C, BPY2C, DAZ4, GAGE12E, H2AB3, PRR20C, RBMY1D, SPATA31A7, TAF11L4, TP53TG3C, USP17L13

Column: 41588_2025_2346_MOESM4_ESM.xlsx-SupplementaryTable9-Unnamed_3
Genes (5): PRR20D, RBMY1E, TAF11L5, TP53TG3E, USP17L17

Column: 41588_2025_2346_MOESM4_ESM.xlsx-SupplementaryTab10-Supplemental_Table_10_eQTL_analysis_of_genes_in_each_matrix_using_GEUVADIS_samples
Genes (894): ABCA2, ABHD11, ABHD16A, ABT1, ACBD4, ACD, ACOT2, ACTR1B, ADAMTS10, ADAMTS16, ADAMTSL5, ADAT2, ADGRG6, ADGRG7, AGAP4, AGAP5, AGAP9, AGPAT5, AIF1, AIG1, AKT3, ALG10, ALKBH4, ALPK3, AMER2, AMY2A, AMY2B, ANAPC15, ANAPC2, ANKRD23, ANKRD35, ANKRD39, ANKS4B, ANTXRL, ANXA8, ANXA8L1, APOBR, APOM, ARAP3, ARFRP1, ARHGAP11A, ARHGAP25, ARHGEF5, ARID3B, ARL17A, ARL17B, ARMC10, ARMC5, ARMCX5, ARRDC1, ASB12, ASTL, ASXL1, ATAD3C, ATF7IP2, ATP13A1, ATP6V1G2, B4GALT7, BAG2, BAG6, BCAP31, BDP1, BEX5, BFAR, BHLHA9, BICRA, BIRC7, BOLA1, BOLA2, BRK1, BTN1A1, BTN2A1, BTN2A2, BTN3A3, C12orf43, C13orf46, C1QTNF9, C1QTNF9B, C20orf96, C22orf39, C2orf92, C6orf118, C8G, C8orf33, CACNA1B, CALB2, CAPNS2, CARTPT, CASKIN2, CASP1, CASP5, CASS4, CASTOR2, CATSPER2, CBR1, CBX4, CCDC116, CCDC125, CCDC127, CCDC183, CCDC40, CCDC74B, CCL11, CCL2, CCL4, CCL4L2, CCL7, CCNB1, CCND1, CCNG1, CCRL2, CCZ1, CD1E, CD276, CD38, CDC16, CDC42EP1, CDC45, CDK11A, CDK20, CDKL4, CENPH, CENPL, CENPS, CFAP126, CFB, CFHR4, CFL2, CHAC2, CHAMP1, CHCHD2, CHMP2A, CHMP6, CHORDC1, CHRFAM7A, CHRNA7, CIMIP2A, CKMT1A, CKMT1B, CLDN23, CLDN5, CLEC18B, CLEC18C, CLIC3, CLN3, CLTCL1, CNNM3, CNNM4, CNTNAP3B, COG4, COPS8, CORO1A, COX5A, CPAP, CPNE5, CRACDL, CRCP, CRX, CSMD1, CSNK2B, CSTF1, CT55, CTAGE4, CTAGE6, CTAGE8, CTAGE9, CTCF, CTLA4, CTRL, CYP1A1, CYP2A6, CYP2C9, CYP2E1, CYP46A1, CYP4A11, CYP4F12, CYTL1, DAP3, DBNDD1, DCTD, DCUN1D4, DDX19A, DDX19B, DDX39B, DDX41, DEF8, DEFA1, DEFA3, DEFA4, DEFA5, DEFA6, DEFB1, DEFB103B, DEFB106A, DEFB115, DEFB4B, DFFA, DGCR6, DHODH, DHRS11, DHX36, DPEP2NB, DPEP3, DPP7, DRC4, DUSP2, DUSP22, DXO, EBAG9, EDC3, EDC4, EEF2K, EEIG2, EHBP1L1, EHMT2, EIF2AK3, EIF3C, ELAPOR1, ELSPBP1, EMB, ENKD1, ENTPD8, EOLA1, EPHA8, ERI1, ESRP2, ESS2, F3, F8A1, FADD, FAHD2B, FAM110C, FAM178B, FAM193B, FAM209A, FAM209B, FAM216B, FAM219B, FAM246A, FAM25C, FAM86B1, FAM86B2, FAM90A1, FAM90A8, FAM9A, FAN1, FBXO30, FBXO4, FBXW5, FCER1A, FCGR1A, FCGR3A, FCGR3B, FCHSD1, FCSK, FEM1B, FGF19, FGF3, FGF4, FGFBP1, FGFBP2, FOLR2, FOXD4L3, FOXD4L5, FOXD4L6, FOXL1, FOXL3, FOXO4, FRG2, FUOM, FUT7, G6PD, GABRD, GCNA, GCNT7, GDF9, GFOD2, GGNBP2, GGTLC3, GLT6D1, GMFB, GMIP, GOLGA6L4, GOLGA8F, GPAT2, GPER1, GPHRB, GPR65, GPRASP1, GRAPL, GREM1, GRIN1, GRM1, GSC2, GSPT2, GSTA3, GSTA5, GSTT2, GSX1, GTF2H2C, GTF2IRD2B, GTPBP4, GUSB, H2AC11, H2AC19, H2AC21, H2BC18, H3C13, H3Y2, H4C14, H4C15, HAUS4, HDGFL1, HDHD2, HES5, HEXIM1, HEXIM2, HHIPL1, HIRA, HMGN4, HMMR, HNRNPCL1, HNRNPCL3, HPSE2, HSD17B7, HSPA1A, HSPA1B, HSPA1L, HSPA6, IDH3G, IER3IP1, IFT43, IGLL5, IL18BP, IL27, IMMT, IMP4, IMPDH1, INPPL1, INSYN1, ISLR, ISLR2, ITGA10, ITGAD, IZUMO2, JAKMIP3, KANSL1, KANSL3, KAT14, KCNF1, KCNJ12, KCNJ18, KCNK15, KCNK7, KCTD19, KCTD7, KDM2B, KDM3A, KGD4, KIF1B, KIF5B, KIR2DL2, KIR3DL1, KLF13, KLHL20, KLHL41, KPTN, KRABD5, KRT18, LARP4B, LAT, LCE3D, LCN12, LCN15, LCN6, LCN8, LCN9, LCNL1, LEAP2, LGALS9C, LHFPL1, LIAT1, LIG1, LILRA5, LIX1L, LMAN1L, LMAN2L, LMBR1L, LMNB2, LMNTD2, LMTK1, LONRF1, LPAR2, LPCAT2, LRRC36, LRRC56, LRRC66, LRTOMT, LRWD1, LST1, LTA, LTB, LY6G5B, LY6G5C, MAGEA1, MAGEA11, MAGEA6, MAN1B1, MAP3K11, MAPK1, MAPT, MARVELD2, MCAT, MCCC2, MCCD1, METTL2B, METTL9, MEX3C, MFHAS1, MICA, MICB, MIEF2, MMEL1, MMP14, MMP23B, MOG, MOSMO, MPG, MPV17L2, MRGPRX1, MRM1, MRO, MRPL20, MRPL30, MRPL35, MRPL40, MSN, MSX1, MTLN, MTMR10, MTMR6, MUC20, MUC3A, MYEOV, MYO19, MZF1, NAALAD2, NADSYN1, NAIP, NAPA, NBPF6, NCAPH, NCF1, NCR3, NDOR1, NDUFAF8, NECAP2, NELFE, NFAT5, NFATC2IP, NFILZ, NFKBIL1, NKTR, NLGN3, NLK, NMB, NMI, NOB1, NOC3L, NOMO1, NOMO2, NOMO3, NONO, NOP53, NOTCH2NLA, NOTCH2NLB, NOXA1, NPFF, NPHP1, NPIPB15, NPIPB8, NPIPB9, NPTN, NPTX1, NPY4R, NQO1, NRN1L, NSMF, NSUN5, NTAN1, NUDCD2, NUDT4, NUMA1, NUP58, NUPR2, NUTF2, ODF2L, OPN1LW, OR1E2, OR2F1, OR2F2, OR2J2, OR2Z1, OR4A15, OR4A47, OR4A5, OR4C12, OR4C13, OR4C15, OR4C16, OR4C3, OR4C46, OR4C5, OR4K1, OR4K13, OR4K14, OR4K5, OR4L1, OR4M1, OR4M2B, OR4N2, OR4N4C, OR4Q3, OR4S1, OR5AR1, OR5AS1, OR5D13, OR5D3, OR5F1, OR5I1, OR5J2, OR5M3, OR5M8, OR5M9, OR5T3, OR5W2, OR6B1, OR8H2, OR8H3, OR8I2, OR8J1, OR8J3, OR8K1, ORAI2, OSCAR, OTUD7A, P2RX3, PANK4, PARD6A, PARN, PARP8, PAXX, PCNX3, PDPK1, PDPR, PDX1, PDZD4, PET117, PEX11B, PEX26, PEX3, PGD, PGM5, PHKG1, PHOX2A, PIAS2, PIAS3, PICK1, PIGW, PIWIL3, PLAGL1, PLCD3, PLCXD1, PLEKHG4, PLGLB1, PLIN4, PLIN5, PLXNB3, PML, PNCK, PNPT1, POLR1A, POLR2J3, POLR3GL, POM121, POMZP3, POTEB3, POTEI, POTEJ, POTEM, PPFIA1, PPIAL4A, PPIAL4H, PPIL1, PPIP5K1, PPP1R3B, PPP2R2D, PRAG1, PRAMEF13, PRAMEF14, PRAMEF15, PRAMEF17, PRAMEF18, PRAMEF20, PRAMEF33, PRAMEF8, PRAMEF9, PRAP1, PRB1, PRDM7, PRG2, PRG3, PRMT5, PRMT7, PRODH, PRR23D1, PRRC2A, PRRT4, PRSS27, PRSS3, PRXL2B, PSG1, PSG6, PSG7, PSKH1, PSMB10, PSPH, PTCD3, PTGDS, PTP4A2, PTPN12, PTPN18, PTPN20, PVALEF, PWWP4, RAB12, RAB32, RABEP2, RAD17, RANBP10, RASSF7, RBCK1, RBM19, RBM23, RBM43, RBM8A, RBMS1, RCC1L, RDH16, REEP1, RELL2, RGCC, RGPD4, RHCE, RHOXF2, RIF1, RIMOC1, RIPOR1, RNASE3, RNF121, RNF17, RNF213, RNPC3, RPIA, RPS17, RPTOR, RRAGB, RRP7A, RSBN1L, RSPH10B2, RTEL1, RTF2, RUMY1, RUMY4, RUSF1, SACK1G, SAGE1, SAPCD2, SBDS, SBK1, SCCPDH, SCG5, SCUBE3, SDF2L1, SDR42E2, SEC11A, SEC22C, SELENOW, SERHL2, SETD4, SF3B3, SGCB, SGF29, SHANK2, SHC2, SHPRH, SIPA1, SKA1, SLC16A8, SLC25A1, SLC26A11, SLC2A13, SLC30A5, SLC35E2B, SLC44A4, SLC51A, SLC6A2, SLC6A8, SLC7A6, SLC7A6OS, SMAD4, SMCR8, SMIM20, SMPD3, SMPDL3B, SNCA, SNRNP200, SNRNP40, SNX3, SOHLH1, SOX7, SPAG11A, SPAG11B, SPATA18, SPATA31E1, SPDYE11, SPDYE17, SPDYE8, SPDYE9, SPIN1, SPIN2A, SPMIP9, SPN, SPNS1, SRGAP2B, SRPK3, SS18L2, SSR4, SSRP1, SSU72L3, SSU72L4, ST3GAL2, STARD7, STH, STKLD1, STOML1, STPG3, STRC, STX11, SULT2A1, SUMF2, SYCE1, SYNGR2, SYT15, TAF11L13, TAF11L14, TAF11L2, TARBP2, TARM1, TBC1D21, TBC1D26, TBC1D28, TBC1D3B, TBC1D3L, TBXT, TCAF2, TCEAL2, TCEAL6, TEPSIN, TEX28, TGFB1I1, TGFB3, THOC3, THY1, TIMM13, TMC4, TMEM100, TMEM106B, TMEM108, TMEM129, TMEM141, TMEM185A, TMEM248, TMSB15A, TNF, TNFAIP6, TNFRSF14, TNXB, TOP3A, TOP3B, TP53TG3D, TPPP3, TPSB2, TRIM49B, TRIM49C, TRIM50, TRIM64B, TRIM73, TRIM74, TRIM77, TRIML1, TRMT9B, TRPM1, TSEN54, TSPY4, TSSK2, TTC1, TTC34, TUBAL3, TUBB8B, TULP3, TVP23B, UAP1L1, UBE2M, UBE2V1, UBL7, UFD1, UGT2B10, UGT2B28, UPK3BL1, UQCRC2, UQCRQ, USP17L2, USP17L4, USP17L7, USP51, UTRN, VAMP7, VASH1, VCPKMT, VMA22, WASHC1, WHR1, XAGE3, XKR5, XKR8, XPO6, YDJC, YPEL1, YTHDF1, ZBED1, ZBTB1, ZBTB45, ZBTB47, ZC2HC1B, ZC4H2, ZFP14, ZFP30, ZFP82, ZMAT1, ZNF101, ZNF107, ZNF117, ZNF138, ZNF273, ZNF33B, ZNF383, ZNF420, ZNF449, ZNF451, ZNF479, ZNF496, ZNF527, ZNF540, ZNF541, ZNF566, ZNF569, ZNF571, ZNF573, ZNF592, ZNF595, ZNF607, ZNF658, ZNF664, ZNF679, ZNF680, ZNF716, ZNF726, ZNF730, ZNF736, ZNF750, ZNF75D, ZNF761, ZNF793, ZNF804A, ZNF813, ZNF843, ZNF92, ZNG1A, ZNHIT3, ZP2, ZP3, ZSCAN2, ZSWIM9
